Gene lists read by software from the paper's tables and supplementary files (Rummagene). Names were converted to human gene symbols, whatever the organism studied; row order is not kept.

Genes (9): ALB, ACACB, ACLY, ACACA, GAPDH, INS, PRDM10, EHHADH, DECR1
Column: GHFBB-10-S146.nxml--Display_name; GHFBB-10-S146.nxml--Unnamed_1
Caption: For better comparison between the studied groups, content of tables 1-3 was summarized in **table 4**  The central nodes (hub-bottleneck genes) related to PPI network of the feeding rats model of NAFLD with high fat diet in comparison with control group are presented. 2W, 4W and 6W are corresponded to two, four and six weeks feeding time courses respectivelyPRDM10GAPDHALBINSTP53DECR1MBOAT4TNFJUN

Genes (9): JUN, TNF, GAPDH, INS, PRDM10, DECR1, MBOAT4, TP53, ALB
Column: GHFBB-10-S146.nxml--Display_Name; GHFBB-10-S146.nxml--Unnamed_2

Genes (8): PRDM10, INS, SRC, MAPK1, TP53, AKT1, GAPDH, ALB
Column: GHFBB-10-S146.nxml--Unnamed_0

Paper: PMC5838194
